Gene lists read by software from the paper's tables and supplementary files (Rummagene). Names were converted to human gene symbols, whatever the organism studied; row order is not kept.

Genes (13): PLAC8, C6, BBS9, TBL1XR1, C5, C4A, NUCLEOLIN, C12orf57, C2, SUPT20H, C3, C9, C7
Column: ijerph-19-16976.pdf-6-Unnamed_1

Paper: PMC9779337
